Paper: PMC8965071
Source: Rummagene, which extracts columns of genes from supplementary tables. Genes are given as human symbols even where the study used another organism, and not in the table's order.

Column: Table_6.xlsx-SubcellularLocation_Interaction-Unnamed_9
Caption: analysis. (A) A network was built with all highly correlated lncRNA–mRNA pairs (1,870 pairs; **Supplementary Table 6**)  Catalog of lncRNA subcellular location and interaction partners searched for lncRNAs featuring hubs in network analysis (Figure 7) and predicted as cis-acting lncRNAs (Figure 8) . Data mining was performed using the LncSLdb and RNA Inter databases and the LncLocator prediction tool  Click here for additional data file
Genes (10): ZFP28, ZBTB18, BAZ2B, TMCC3, ATP2B1, STK38L, NEDD4L, SDC3, UBE2L6, CARM1

Column: Table_6.xlsx-SubcellularLocation_Interaction-Unnamed_14
Genes (13): EZH2, TLE3, CENPA, E2F8, BACH1, MXD1, LYL1, E2F2, ID3, BATF, RRM2B, KLF1, MXI1

Column: Table_5.xlsx-DEG_PCG_Up_in_nondiseased-PCG_mRNA
Caption: identified 4,901 positive and 1,223 negative highly correlated pairs of lncRNA–mRNA associations ( **Supplementary Table 5**)  Highly correlated pairs of lncRNA-mRNA retrieved by Pearson’s correlation using log(cpm) read count for 147 DE lncRNAs and 1,263 DE mRNAs from all samples. The cutoff for the correlation coefficient was -0.8 < r > 0.8; all results presented a p value < 6e-10. Hubs from networks and Reactome pathways are also tabulated herein  Click here for additional data file
Genes (409): RUNX2, CNTNAP1, KDM6B, SLC4A3, PHF24, TLR10, TSPEAR, PLB1, IPMK, CACNA2D3, ARHGEF40, MYADM, MXD1, PRSS41, ADGRE3, FRY, CD101, NHSL2, SPOPL, CSF2RB, B3GNT5, BACH1, MANSC1, KLF7, ZFP36L2, SPP1, MAP3K21, PPP1R3B, TRPM6, CSF3R, ADORA3, SERPINF1, COL18A1, CPPED1, ERV3-1, GAB2, GPX3, ZFP28, DEF8, TNFRSF21, ADAM23, RNASE6, ZSCAN18, STXBP5, ZNF608, CASS4, CDC42EP2, RRM2B, MPZL3, RP2, TMEM65, BAIAP3, RPGR, JAG1, TMEM252, TCTN1, ACOT11, FNIP1, TET2, AVIL, SLC29A1, FCGR2A, SLC45A4, GCM1, LSMEM1, DACH1, NIBAN3, PLCB1, ZSCAN9, GK, PROK2, RAB36, DGAT2, ZNF540, ZNF674, ZNF711, LILRA4, IQSEC2, PYROXD2, IL34, TMEM45B, GPR34, CCNJL, TMCC1, PTGDR2, ARAP3, MPZL1, DSC2, AMPD2, AGO4, FAAH, TECPR2, TEK, PDZD4, SIRPA, HDC, NAMPT, STEAP4, TMOD2, DPEP3, RPS6KA5, MYBPH, MADCAM1, CLC, PHLPP1, MARCKS, CD1C, ADGRE2, GATA2, TLR6, ENTPD2, MMP25, CCDC191, NSUN7, PKN2, CREBRF, NHS, CCL23, CDK15, IRS2, JMJD1C, CACNG6, LARGE2, GAB1, PPM1J, RAB44, MBOAT7, CD9, SGK1, SPNS3, FAM177B, P2RY2, ITGA5, ST8SIA4, GAPT, IL13RA1, ENHO, PPP3CA, MACROD2, OSGIN2, OSBPL10, IL1RAP, RALGPS2, ZNF516, RICTOR, PELI2, CD93, DTX4, CMTM2, PRSS33, PLIN5, RORC, ARRDC4, CXCR2, FBXL13, FAM174A, IL2RA, KLHL14, NLGN3, HYCC2, WLS, GNAQ, THBS4, GOLGA6L9, DAPK2, CD46, C10orf105, SLC43A2, F2RL1, TIGD3, DPEP2, CFAP92, ZNF860, SPRY1, CACNG8, CBX7, KBTBD11, CEP43, VSTM1, PDE3B, PMP22, TP53INP1, KRT23, PIK3R6, CLMB, CACNA1D, ARHGAP26, PID1, OSBPL1A, DRC12, CHST15, CCPG1, MAP7, AQP9, PLEKHG3, PCDH9, CPA3, ZFP36L1, ENTPD1, KCTD15, CD300LB, BAZ2B, FCGRT, MME, EPHB1, OLIG2, GPR183, CHST7, TSPAN13, ZNF229, PTPRS, JAML, SIGLEC10, PLXNA2, NUMB, KIAA0319, BASP1, VCPKMT, GRAMD1C, STX3, RTN1, BOD1L1, PPM1F, HAL, CLK1, SLC15A4, RPS6KA2, SLC6A6, PTGS2, ATP2B1, CCNG2, TREM1, TLR4, MS4A2, CCN3, ADAM8, PRKAR1A, NDRG2, TGFA, MAP3K1, RNASET2, OTX1, KCNH8, GNG7, PLAAT5, PAQR7, GPR82, HDAC9, EPN2, CEP19, BTNL8, SH3BP4, SVIL, RESF1, TSC22D3, TRIB1, CD163, ZBTB18, PPP4R1, ARRDC3, CAMK1, ATG16L2, ST6GALNAC2, TSPAN2, DLEU7, DUSP1, GFRA2, RASSF3, OGFRL1, HRH4, MAK, CXCL1, ZFYVE16, CNTNAP3, ABCA5, ID3, GCNT4, CXCL8, COL9A2, IRAG2, ZNF117, FCRL1, KIT, SIAH1, TMEM154, CYSLTR2, MEFV, SIGLEC8, IL1R1, DUSP6, CLEC7A, GPR162, HS3ST1, GOLGA8N, IGF1R, EEPD1, DOCK5, EEF2K, CCR4, ANTXR2, CCR3, IL5RA, SLC45A3, ZNF697, FAM131B, CPAMD8, AOC2, RFX2, TMEM71, TNFRSF10C, TXNIP, PANX2, CFAP45, ZNF850, CACNB4, SORL1, SMPD3, CAMK1D, SLC5A9, PLEKHA7, FOS, SSBP2, FCER2, KBTBD7, LMBRD1, ALOX15, TMCC3, PLXNC1, MSL1, AJAP1, HEY1, SLC12A6, OLIG1, HTR3A, CRACDL, THBD, FCER1A, LMTK1, MOB3B, RHOB, TM6SF1, F11R, P2RX6, DAAM2, VENTX, HIPK3, CYP4F12, ZNF677, TEC, RELL1, PELI1, SULF2, MAPRE3, EGLN1, AOC3, RPGRIP1, IRAG1, RGS2, C5AR2, IL1R2, C5AR1, SLC19A1, EML6, AFF3, RAB11FIP1, ELOVL5, TIAM2, CD302, ADGRD1, GARIN1A, VLDLR, P2RY13, N4BP3, REM2, DNASE1L3, INKA2, CCDC170, CXCR1, ST3GAL6, TMEM273, NXPH4, CLEC9A, ABHD5, PTAFR, ZBTB34, NIBAN1, FCHO2, SPAG9, ACSM3, LIN7A, STK38L, SMIM10L2A, KATNBL1, MEGF6, PPM1H, SNRK, SDK2, TCL1A, ALPL, RNF141, EPHA4, REPS2, FNDC11, PIGX, ZNF439, TLE3, IFRD1, SRGAP3, TPPP

Column: Table_5.xlsx-DEG_PCG_Down_in_nondiseased-PCG_mRNA
Genes (443): PKMYT1, TOP2A, PRC1, HEPACAM2, CHEK1, BLVRB, KEL, SDSL, NEDD4L, FRMD4A, POLQ, CDCA5, BAG6, GRINA, OIP5, MCM4, SLC1A5, IFI27L2, FOXM1, TUBG1, STIL, EIF2AK1, GAS2L1, STOM, PTMS, HBA1, DHCR24, CDC34, AHSP, TEDC2, HAPLN3, OSBP2, VWCE, MT2A, CTNNAL1, KIF15, PTTG1, CDC45, SLC2A4, AQP1, TRIM58, WDR62, STAT1, AURKB, GRIN3A, E2F1, CISD2, ACP5, ADA, IQGAP3, TPX2, PDZK1IP1, SLC38A5, CDKN2C, HAGH, SPAG5, TK1, LAG3, GYPC, OPTN, IL10, CDC6, PF4, TSPO2, GZMH, GP9, KIF11, MYRF, TLCD4, MCM2, VAMP5, CDKN2A, KIF20A, NCAPG, E2F7, RIPOR3, CREG1, MARCHF8, MELK, GNGT2, GMPR, ATF3, CENPA, TSPAN17, SLC6A9, KPNA2, SLAMF8, PRDX6, SLC6A19, TREML1, CMTM5, CA1, TMCC2, MPP1, HMMR, ATP5F1E, GLRX5, HBD, RAD51, CTSE, ABI3, LGALS3, CDCA8, POC1A, CEP55, HMGB3, NFIX, C12orf75, SEPTIN4, BUB1B, KIFC1, BCAM, ADIPOR1, GBP4, BSG, PBX1, HBM, HEMGN, CIP2A, ITGA7, BCL2L14, MTFR2, GYPA, EXO1, DMTN, TICRR, RECQL4, MCM6, MYL9, TGM2, C9orf78, SPC25, SERF2, FASLG, BAG1, KIF18A, EME1, RAP1GAP, PAQR9, STMN1, KANK2, ORC1, CETP, GAREM2, PAGE2B, PRR11, RNF123, MXI1, SLC14A1, IL15RA, CDT1, RHAG, ESPL1, APOL4, PAQR4, ANK1, ODC1, KIF4A, CR1L, YBX3, MT1E, TYMS, HDGF, C1QC, ALAS2, UBB, IL32, MYL6B, CENPN, SKA1, SLC2A1, AKAP19, EMC3, ACRBP, RUNDC3A, FAM20A, AURKA, SELENBP1, KLHDC8A, MYL4, ACP2, ANKRD22, RAD23A, SACK1D, OR2W3, PIMREG, PCNA, DNAJA4, C2, SDC4, ERCC6L, SHCBP1, FAH, TMEM158, TIPIN, CCNF, C1QB, TCN2, CTLA4, ACHE, CD38, NPDC1, IDH2, FKBP1B, ASCL2, POMP, FANCI, CENPF, MTHFD1L, MCM10, TRIM10, UBXN6, ORC6, CCNB2, GMNN, BMAL2, H2AC25, EXOSC4, PLK1, CXCL10, DLGAP5, PLAC8, ST6GALNAC4, MIMS2, EZH2, ZWINT, RMI2, GUK1, HJURP, PLEKHF1, DPCD, TNFRSF18, SLAMF7, GZMB, NUSAP1, HPS1, HMBS, PLAAT4, H2AJ, ACOD1, CHI3L2, FBXO6, TRAIP, GBP1, NCAPH, ANLN, KLC3, SIAH2, PCSK1N, PYCR1, IGF2BP2, RGS6, PSMF1, POLE2, SLC4A1, PRDX2, C1orf116, C1QA, GPR146, BBS12, BIRC5, GPRIN1, NEIL3, GINS4, TMOD1, ADAMTS14, FAXDC2, UHRF1, E2F8, UBE2S, RNF208, SLC25A39, ASCC2, MYBL2, MT1F, MKI67, ESPN, GSPT1, RILP, CDCA2, SGO1, CDCA3, CDK1, MFSD2B, SMTN, LRRC20, GINS2, TMEM63B, FBXO7, HOXB4, CENPW, CHPT1, NGFR, TMEM86B, BCL2L1, TOGARAM2, MTHFD1, CDC20, UBE2C, BBOF1, SPTA1, SGIP1, BPGM, POLR1D, TNS4, RHCE, SDC3, TNS1, CCL25, E2F2, KRT1, STAP2, GUCY1B1, EMID1, RBM38, CCNA2, CENPE, XK, ARHGEF12, ATP1B2, TSPAN5, GYPB, HROB, PTCRA, NDC80, TROAP, ACOT7, RAD54L, IFIT1B, CCNE1, KCNK5, GALM, PCYT1B, SCD, ZNRF1, MARCHF2, OST4, FECH, SLC7A5, HSPB1, SNCA, SLC27A2, TAL1, ITLN1, EPB42, ARHGEF37, GTSE1, STMP1, CARM1, SMOX, RGS1, CDKL1, SOX6, CENPM, PDCD1, DEPDC1, MTHFD2, KLHDC7B, UBE2O, PSAT1, LGALS3BP, SMIM5, CIT, TMC5, SMPDL3A, ARHGEF39, DYRK3, KIF23, SPTB, TESC, GZMA, RGS16, CHAF1B, CA2, PLEK2, TMPRSS9, RIOK3, CKAP2L, DTL, RNF10, DPM2, HAVCR2, SLCO4A1, RAB13, IFI27, CX3CR1, KIF2C, CDKN3, FHL2, SHISA7, GPR84, SPC24, TUBA1B, SKA3, FEN1, YPEL4, DCAF12, CLU, CCRL2, AIM2, NUF2, SMIM24, DEPDC1B, MAPK11, TGFB1I1, PTPRN, PSME2, CDC25A, TMT1B, PIF1, IFNG, LYL1, CD70, UBE2L6, KLF1, STRADB, SLC6A8, UBE2T, FABP5, CDCA7, H2AX, TIMD4, BATF, CENPI, THEM5, SAMD14, NPRL3, PLK4, EPOP, KIF18B, NKG7, PNP, ANKRD9, TFR2, PRF1, FIS1, HBQ1, NT5M, FKBP8, RRM2, ABCG2, RAB3IL1, CCNB1
